Paper: PMC8068395
Source: Rummagene, which extracts columns of genes from supplementary tables. Genes are given as human symbols even where the study used another organism, and not in the table's order.

Column: ijms-22-03437.nxml--Gene
Caption: so to span exon–exon junctions in order to prevent any unwanted genomic DNA amplification (**Table 1**)  List of primers used in this studyΒ-actinABCC1ABCC2ABCC3ABCC4ABCC5ABCC6ABCG2ABCB1NT5ETNAPENPP1
Genes (11): ABCC2 ABCC5 ABCB1 ENPP1 ABCC3 ABCG2 ABCC1 ABCC4 ALPL NT5E ABCC6
